Paper: PMC11231402
Source: Rummagene, which extracts columns of genes from supplementary tables. Genes are given as human symbols even where the study used another organism, and not in the table's order.

Column: Table1.docx-1-Primer
Genes (5): NDRG4 NDRG1 NDRG2 RPLP0 NDRG3
